Paper: PMC7969637
Gene lists read by software from the paper's tables and supplementary files (Rummagene). Names were converted to human gene symbols, whatever the organism studied; row order is not kept.

Column: Table_3.xlsx-Sheet1-Table_S1_List_of_DEG
Caption: the control group, including 507 up-regulated genes and 201 down-regulated genes (Figure 1A and **Supplementary Table 3**)  The results of differentially expressed genes  Click here for additional data file
Genes (637): CA4, C3AR1, RAB27A, PGLYRP1, NELL2, VSTM1, AQP9, AKAP7, LCK, ANKRD22, FNDC3B, TSPAN2, MYOF, TARP, CTSG, ALB, CD58, GK3, ZNF260, OSCAR, ITGA7, MAPK14, OLAH, ALOX5AP, ATP11B, GADD45A, STX3, CAMP, ZFYVE16, TRMT61B, ZNF600, CKAP4, CXCR1, SBF2, SIGLEC5, CREB5, LACTB, MTX3, AKAP11, ANPEP, IL2RB, S100A11, LRG1, USP9Y, MAL, ADGRG3, SAMSN1, RRP15, DAAM2, ELP2, MCEMP1, CSGALNACT2, TRAT1, CFL2, IER3, TSHZ3, RIT1, TSEN15, PPP1R2, TP53I3, GK, BIRC3, SERPINB1, S100A9, DRAM1, H2BC12L, HLA-DMA, H4C8, OPLAH, SULT1B1, GLT1D1, CAPG, BCL2A1, C1QC, TC2N, SLC2A3, PRKCQ, GYPB, RNASE3, CR1, ROPN1L, SLC22A15, IRAG1, ZC3H12D, BANK1, CD300LF, FCGR1A, MKNK1, PSTPIP2, IL1RN, ZNF302, IFI27, ADGRE2, SRSF11, LILRA3, BLOC1S1, AP5B1, RTN1, RAB20, HGF, ZAP70, THBD, TBXAS1, RBM47, RUNX3, CD2, SLC22A4, SERPINB10, POR, TIMP1, ORM1, CXCL1, GALNT12, PRKACB, SMN1, SLPI, SLC40A1, DEFA1, CEBPD, RARA, IL10RB, AMIGO2, VNN2, TXN, DDAH2, GZMK, C8orf88, STK3, DDIAS, CEBPB, GGH, CLIC3, LILRB3, FAM3C, KLRC4-KLRK1, MSH2, NLRP12, FKBP5, DYSF, ABLIM1, TDRD9, STAT4, JDP2, KLRC4, TMEM158, GCA, CA2, ASF1A, MYL9, ST6GAL1, SLC49A4, MSRB1, GALNT2, NFE2, CSF2RA, TCL1A, FFAR2, FCRL3, DYNLT5, SOCS3, FAM89A, EXOSC4, KLF7, PROK2, CD247, NCOR2, PIK3CB, SHKBP1, KLRB1, MAN1A1, CD27, CPEB4, PRC1, FGG, ARL14EP, P2RX1, RSAD2, ALPL, FNBP4, STOM, KLRC1, MARCKS, MGAM, SIGLEC1, CAPN3, MERTK, CARD16, RPS24, SELP, TBC1D4, ARL4C, ARL4A, PLXNC1, OLFM4, CENPK, SCML1, TSPAN13, ACER3, GJB6, SIRPB1, F5, NOC3L, MYBL1, CLEC2D, HSPA1A, DYRK2, PDSS1, CCNA1, CD55, MTF1, PIK3AP1, AOC1, DTL, GPR174, MRC1, TBC1D9, SLC51A, GYG1, CDK5RAP2, TRMT13, TRMT11, PGS1, CPD, GNPDA2, MANSC1, EXOC6, MT1M, THEMIS, WIPI1, QRSL1, ITGA4, PLEKHA1, G6PD, S100A12, TIMP2, ZNF567, DLC1, TRIB1, SACS, CSF3R, QSOX1, IDH1, NUSAP1, FGFBP2, CD63, TCN1, MPO, LRPAP1, SGMS2, CFLAR, ABCG2, SMARCD3, ATP8B4, NAMPT, CYYR1, CD24, HPSE, PDGFC, STX11, BCL11B, CEACAM8, ITK, B4GALT5, ENPP2, SQOR, NABP1, XK, CARD6, WFDC1, HLA-DQA1, RNASE2, ELANE, PLA2G4A, GNLY, ETS1, ZMAT1, WDFY3, FAM20A, SH2D1B, MAP3K7CL, GRN, RGL4, FASTKD2, RAB13, ERFE, DOCK9, HP, ASAP1, GNS, PDGFD, CCPG1, ZNF708, H2BC5, SERPINA1, TMEM263, CDA, RAB5IF, MICU3, ARG1, IDI1, TOX, LIPT1, DNAJC3, CLEC5A, KCNJ2, ADGRE1, CRISP3, DENND3, CD3G, EIF4A2, GPR183, SLC9D1, SPI1, PTPN4, UBE2Q2, GALNT14, NRN1, PKM, DDHD2, LDHA, CCR6, BMX, BATF2, CDC42EP3, GATA3, PPP1R3D, LIN7A, PI3, PTX3, CD163, DHRS13, H1-2, TGFBR3, MAFG, CRTAM, TLR2, TMEM45A, FGR, CPA3, FLOT2, HK2, IL7R, JUNB, BEX1, CD177, DNAJC6, ACSL1, BPGM, CEACAM6, LPCAT2, FES, FPR2, VNN1, TGFB1I1, FGD4, RASGEF1A, VMP1, HSPB1, PHC2, LY96, ZNF438, SENP7, MSRA, AZU1, PDZD8, MAP4K3, NME8, CEACAM1, KLRC3, MGST1, RRM2, BMI1, MALT1, ADAMTS3, BCL6, SVIL, ALOX5, TXK, CD28, LBH, DEFA4, MS4A3, PRKCD, RASGRP1, KL, BAZ1A, AUTS2, SHOC1, MSRB2, IL18RAP, SPTLC2, MS4A4A, C1QB, HYCC2, RALGAPA2, KLRF1, S100P, FBXL13, ZNF420, CD96, CD160, JAK2, RAB31, TMT1B, RNF24, TPST1, NQO2, WSB1, SERPINB2, ZZZ3, KCNJ15, FFAR3, CTSA, TMEM120A, RHOU, BST1, CNIH4, TLR8, VSIG4, CD14, MTARC1, RNASE1, GBA1, FBXO6, C12orf57, IL18R1, FUT7, ANXA3, SLA, MS4A1, TBC1D8, KLHL2, SERPING1, ERLIN1, CD3D, FCER1G, VSIR, S100A8, ITGAM, CHSY1, CEBPA, BTBD19, VIM, FCAR, KIF1B, QPCT, CLEC4E, LRRN3, CCR1, SLC26A8, PCNX1, FGF13, MCTP1, GPRASP1, BACH2, AGFG1, HEPACAM2, GIMAP7, C5AR1, FPR1, KIF13A, CTSW, HMGB2, LTB4R, PTGDR, LMNB1, GPR18, TIFA, RTN3, CD59, ANKS1A, DACH1, CLEC4D, PLSCR1, RAB32, HCK, C1QA, C1RL, GCLM, TNFAIP6, CYBB, IMPA2, GPR84, ETS2, H2BC21, CLIC2, NMT2, PPM1N, HK3, HMMR, MMP8, COXFA4L3, EPAS1, ATXN1, EVL, DGAT2, NIBAN1, LTF, PKIA, IRAK3, EEIG1, SH2D1A, IGSF6, GRAMD1C, RHCE, FRMD4B, ANO10, TNFRSF10C, LYRM7, LDHB, PFKFB3, LIMK2, PCOLCE2, MYOM2, ZNF439, KLRG1, CTSD, CYSTM1, EOMES, AIM2, NCF4, ADM, TTC39B, TKTL1, UGCG, GLYR1, SLC2A14, HMGN3, GPR160, RHAG, HLX, BASP1, SGPP1, TPD52, LRRN1, ZFP62, SUCNR1, AGTRAP, CASD1, CCRL2, CCL5, MAP2K6, TLR5, KLRD1, HPGD, UPP1, LILRA6, IL1R2, OASL, IL1R1, ZDHHC19, ENTPD7, FOLR3, MMRN1, H2AC18, HLA-DPB1, VPS9D1, SIGLEC9, CASP5, KAZN, CHIT1, LPGAT1, TMEM243, H2AC7, RETN, MMP9, NFIL3, PARP15, JMY, SLC16A6, SKAP2, NAIP, HSF2, NOG, ECHDC3, PLBD1, MLKL, AIG1, ARL11, IFT80, ZYX, ADAM28, DHRS9, P2RY10, CRY1, METTL9, PRTN3, USB1, LEF1, DPY19L3, TMEM204, G0S2, LCN2, GAS7, GZMA, ADAM9, ITM2A, PHF21A, ATP9A, NLRC4, HLA-DMB, CKLF, GIMAP6, PLP2, ZNF83, ATP6V1C1, PYGL, GRB10, PLXDC2, BLNK, UPB1, TRIB2, RALB, FLOT1, NLRC3, E2F5, FCMR, APMAP, DPH3, ST6GALNAC3, SEMA4A, PLIN3, EIF2AK3, ANKRD46, DSC2, PCMTD2, CST7, PRAG1, RRAGD, CEP290, IL1RAP, CD3E, KREMEN1, TSPO, CEP55, CLEC1B, CCR3
